Gene lists read by software from the paper's tables and supplementary files (Rummagene). Names were converted to human gene symbols, whatever the organism studied; row order is not kept.

Genes (17): CCN1, CFAP68, DUSP6, FOSL2, GDF6, GPD1, ID2, ID3, IGSF10, ITGA4, MMP20, NR4A1, OLFML1, PKHD1L1, PLET1, SLAMF7, SMAD6
Column: v1.xml-Table_1-Gene

Paper: PMC6269229
